Source: Rummagene, which extracts columns of genes from supplementary tables. Genes are given as human symbols even where the study used another organism, and not in the table's order.

Genes (14): ABCB1 ABCC1 ABCC10 ABCF2 POLD3 RFC4 RFC5 RPA2 RPA3 SLC12A2 SLC16A14 SLC16A4 SLC35B2 SLC6A9
Column: 12864_2025_11418_MOESM1_ESM.docx-0-Gene_name

Paper: PMC11917092
